Paper: PMC11056715
Gene lists read by software from the paper's tables and supplementary files (Rummagene). Names were converted to human gene symbols, whatever the organism studied; row order is not kept.

Column: CPR-57-e13592.nxml-TABLE_1-Biomarkers
Genes (5): PDPN FAP CAV1 VIM PDGFRB
